Paper: PMC5916330
Source: Rummagene, which extracts columns of genes from supplementary tables. Genes are given as human symbols even where the study used another organism, and not in the table's order.

Column: v1.xml-Table_2-Gene_ID
Genes (43): ACP6, ACSL6, AK4, ALDH1L2, ALDH5A1, AMACR, APOOL, C15orf40, CA5B, DMAC2L, DNAJC15, FUNDC2, GUF1, HEMK1, LONP1, LONP2, MAVS, METTL8, MRPL35, MRPL42, MRPS25, MRS2, NDUFA9, NDUFS1, OPA3, PANK2, PCBD2, PDE12, PDK1, PDPR, PPTC7, RCN2, RFK, SDHC, SLC16A7, SLC25A16, SLC25A32, SLC25A53, SLC30A6, SPTLC2, SYNJ2BP, UQCRB, XPNPEP3
